Paper: PMC10861655
Gene lists read by software from the paper's tables and supplementary files (Rummagene). Names were converted to human gene symbols, whatever the organism studied; row order is not kept.

Column: fimmu-15-1333993.nxml-Table_6-Target
Genes (5): GPLD1, ITK, PARK7, PODXL, TAGAP
